Gene lists read by software from the paper's tables and supplementary files (Rummagene). Names were converted to human gene symbols, whatever the organism studied; row order is not kept.

Genes (6): F7, F2, F8, F5, ATP5PF, F3
Column: main.nxml--Formulations
Caption: K 100 M (HPMC K 100 M) and calcium carbonate (CaCO3) as listed in **Table 1**  Physical characteristics of raft-forming liquid formulationsAlgF1F2F3F4F5F6F7F8

Paper: PMC8523354
